Gene lists read by software from the paper's tables and supplementary files (Rummagene). Names were converted to human gene symbols, whatever the organism studied; row order is not kept.

Genes (5): SREBF2, SREBF1, YY1, NFYA, CREBBP
Column: nihms445340.nxml--Transcription_Factor
Caption: validating that loss of SCAP protein influences SREBP-mediated lipid anabolism following T cell activation (**Table 2**)  Predicted transcription factors for the genes less induced in 6 h activated Scapfl/fl versus WT CD8+ T cellsCREBBPSREBF2SREBF1NFYAYY1

Paper: PMC3652626
